Source: Rummagene, which extracts columns of genes from supplementary tables. Genes are given as human symbols even where the study used another organism, and not in the table's order.

Genes (16): ACTB, ALB, AZGP1, CST1, CST4, IGK, LACRT, LCN1, LTF, LYZ, OPRPN, PIGR, PIP, PRR4, SCGB2A1, TF
Column: iovs-65-3-2.nxml-Table_2-Gene_Name

Genes (24): ACTC1, AZGP1, CLU, CST1, CST2, CST4, DMBT1, IGK, IGLL5, JCHAIN, KRT1, KRT10, KRT9, LACRT, LCN1, LTF, LYZ, OPRPN, PIGR, PIP, PLA2G2A, PRR4, SCGB2A1, SLPI
Column: iovs-65-3-2.nxml-Table_3-Gene_Name

Genes (26): ALDH1A1, ALDOA, ANXA2, CFL1, EEF1A1, GSTP1, HSPA1A, LCN2, LDHA, LGALS3, MUC5AC, PEBP1, PGK1, PKM, PPIA, PRDX1, PRDX5, PRDX6, S100A11, S100A4, S100A9, SELENBP1, SERPINB1, TAGLN2, TGM2, TPI1
Column: iovs-65-3-2.nxml-Table_4-Gene_Name

Genes (13): APOA1, FGA, FGB, FGG, GC, H4C1, HP, HPX, KRT5, KRT6A, ORM1, SERPINA1, TF
Column: iovs-65-3-2.nxml-Table_5-Gene_Name

Genes (110): A2M, ACTB, ACTC1, ACTN4, AHSG, ALB, ALDH1A1, ALDH3A1, ALDOA, ANXA1, ANXA2, APOA1, APOA2, AZGP1, B2M, C3, CFL1, CLU, CP, CST1, CST2, CST4, DGAT2, DLC1, DMBT1, EEF1A1, ENO1, FABP5, FGA, FGB, FGG, GAPDH, GC, GSN, GSTP1, H2AC12, H2BC12, H4C1, HP, HPX, HSPA1A, HSPB1, HSPG2, IGLL5, JCHAIN, KRT1, KRT10, KRT13, KRT14, KRT16, KRT17, KRT19, KRT2, KRT3, KRT4, KRT5, KRT6A, KRT7, KRT8, KRT9, LACRT, LCN1, LCN2, LDHA, LGALS3, LGALS3BP, LPO, LTF, LYZ, MSLN, MUC5AC, MYH14, OPRPN, ORM1, ORM2, PEBP1, PGK1, PIGR, PIP, PKM, PLA2G2A, PLEKHA1, PPIA, PRDX1, PRDX5, PRDX6, PRR4, PSAP, S100A11, S100A4, S100A9, SCGB1D1, SCGB2A1, SELENBP1, SERPINA1, SERPINA3, SERPINB1, SFN, SLPI, TAGLN2, TF, TGM2, TPI1, TXN, YWHAB, YWHAE, YWHAG, YWHAQ, YWHAZ, ZG16B
Column: iovs-65-3-2_s001.xlsx-Technical_CV_Data-Gene_Name

Genes (98): ACTB, ACTC1, ACTN4, ALB, ALDH1A1, ALDH3A1, ALDOA, ANXA1, ANXA2, APOA1, AZGP1, C3, CFL1, CLU, CP, CST1, CST2, CST4, DLC1, DMBT1, EEF1A1, ENO1, FABP5, FGA, FGB, FGG, GAPDH, GC, GSN, GSTP1, H2AC12, H2BC12, H4C1, HP, HPX, HSPA1A, HSPB1, HSPG2, IGLL5, JCHAIN, KRT1, KRT10, KRT13, KRT14, KRT16, KRT17, KRT19, KRT2, KRT4, KRT5, KRT6A, KRT7, KRT8, KRT9, LACRT, LCN1, LCN2, LDHA, LGALS3, LGALS3BP, LPO, LTF, LYZ, MSLN, MUC5AC, OPRPN, ORM1, PEBP1, PGK1, PIGR, PIP, PKM, PLA2G2A, PPIA, PRDX1, PRDX5, PRDX6, PRR4, PSAP, S100A11, S100A4, S100A9, SCGB1D1, SCGB2A1, SELENBP1, SERPINA1, SERPINB1, SFN, SLPI, TAGLN2, TF, TGM2, TPI1, TXN, YWHAB, YWHAE, YWHAZ, ZG16B
Column: iovs-65-3-2_s001.xlsx-Slope_Data-Gene_Name

Paper: PMC10916888
